Paper: PMC8111910 (part 1 of 2)
Gene lists read by software from the paper's tables and supplementary files (Rummagene). Names were converted to human gene symbols, whatever the organism studied; row order is not kept.

Column: 13073_2021_885_MOESM5_ESM.xlsx-BC-P1-gene
Caption: cells in either the CCS or CT samples using differential gene expression (Additional file **5**)  Additional file 5. Differentially expressed genes for all cells across cryopreservation conditions. Differential gene expression was performed using the MAST method within Seurat v3 with the RNA assay and default parameters. Differential gene expression was performed using integrated data. Data from all conditions from each matched tumour datasets were down sampled to the same number of mapped sequencing reads using CellRanger. The number of cells in each condition was randomly down sampled to match the condition with the lowest number of cells
Genes (271): ACAP1, ACKR1, ACTA2, ACTG2, ACTN1, AEBP1, AGR2, AGR3, AKNA, ANGPTL4, ANXA2, ANXA5, APOD, APOE, AQP1, ARHGAP15, AZGP1, BCAM, BGN, BTG1, C1R, C1S, C3, CALD1, CAVIN1, CCDC80, CCL2, CCL4, CCL5, CCN1, CCN2, CD2, CD24, CD37, CD3D, CD3E, CD48, CD52, CD59, CD63, CD69, CD7, CD74, CDKN1A, CFD, CLDN4, CLDN7, CLU, CNN1, COL14A1, COL1A1, COL1A2, COL3A1, COL4A2, COL5A2, COL6A1, COL6A2, COL6A3, CORO1A, COXFA4L2, CPE, CRABP2, CRISPLD2, CSRP1, CST3, CTHRC1, CTSK, CXCL14, CXCL2, CYB5R3, CYTIP, DCN, DDIT4, DKK3, DNAJB1, DST, DUSP2, ECRG4, EFEMP1, EFNA1, EID1, EIF5B, EMP1, ENG, EPHX1, ETS2, EVL, FABP4, FABP5, FBLN1, FBXO32, FCGRT, FHL2, FILIP1L, FN1, FOSB, FYB1, GATA3, GEM, GGT5, GPSM3, GPX3, GRN, GSN, H1-4, HCST, HLA-A, HSPA1B, HTRA1, IER2, IFI27, IFITM1, IFITM2, IFITM3, IGF1, IGF2, IGFBP3, IGFBP4, IGFBP6, IGFBP7, IL2RG, IL6, IL6ST, IL7R, ISLR, ISYNA1, ITGB2, JUND, KRT14, KRT17, KRT18, KRT19, KRT23, KRT5, KRT7, KRT8, LAPTM4A, LAPTM5, LCP1, LCP2, LGALS1, LGALS3BP, LHFPL6, LIMD2, LMNA, LTB, LUM, MAFB, MAP1B, MFAP4, MFGE8, MGLL, MGP, MMP2, MT-ATP8, MT-CYB, MT-ND1, MT-ND3, MT-ND5, MT-ND6, MT1A, MT1E, MT1M, MT1X, MT2A, MUCL1, MXRA8, MYADM, MYC, MYH11, MYL9, MYLK, NAMPT, NFIB, NFIC, NFKBIA, NNMT, OGT, PABPC1, PALLD, PARP8, PCBP1, PCOLCE, PDK4, PDLIM1, PDLIM3, PIK3IP1, PIP, PLAC9, PLPP3, PLVAP, POSTN, PRELP, PRSS23, PSAP, PTGER4, PTPRC, RAC2, RARRES2, RCAN1, RESF1, RGCC, RGS1, RGS16, RGS5, RHOH, RPL23, RPL23A, RPL30, RPL4, RPS15A, RPSA, RTN4, S100A11, SARAF, SAT1, SCGB1D2, SCPEP1, SELE, SERPINE1, SERPINF1, SERPING1, SERPINH1, SFN, SFRP2, SKAP1, SLA, SLPI, SOCS1, SOCS3, SOD2, SOD3, SPARC, SPARCL1, SPON2, SPRY1, SQSTM1, SRGN, SRSF2, SSPN, STEAP4, STK17B, TACSTD2, TAGAP, TAGLN, TCF4, TCIM, TENT5C, TFPI, TGFB1, TGFB1I1, THY1, TIMP1, TIMP3, TM4SF1, TNF, TNFAIP3, TNFRSF12A, TNS4, TPM2, TPT1, TSC22D3, TSHZ2, TUBA1B, TUBB2A, TXN, VCAN, VIM, WFDC2, XBP1, ZFP36L2

Column: 13073_2021_885_MOESM5_ESM.xlsx-BC-P2-gene
Genes (247): ABHD5, ACTB, AMD1, ANKRD28, ANKRD37, ANXA1, ANXA5, APOBEC3C, APOBEC3G, APOC1, APOD, APOE, AREG, ARHGDIB, ARL4A, ARPC1B, ARPC2, ATF3, ATP1A1, ATP5F1E, ATP5ME, ATP5MF, BHLHE40, BIRC3, BRD2, BTF3, BTG2, CALD1, CAP1, CAV1, CCL4, CCL4L2, CCL5, CCN1, CCN2, CCND1, CCR7, CD27, CD52, CD68, CD69, CD74, CD82, CEBPD, CENPW, CHMP1B, CIRBP, CITED2, CKS2, CORO1A, CRIP2, CRYAB, CSRNP1, CTSD, CTSW, CXCL2, CXCL3, CXCR3, CXCR4, CYBA, DCN, DDIT4, DNAJA1, DNAJB1, DNAJB4, DUSP1, DUSP2, DUSP6, EEF1B2, EGR1, EIF1, EIF3E, ENO1, ERRFI1, FCER1G, FKBP4, FKBP8, FOS, FOSB, FTL, FXYD3, GADD45B, GAPDH, GIMAP4, GPBP1, GRINA, GRN, GSN, GZMA, GZMB, H1-4, H2AX, H3-3B, H4C3, HCLS1, HCST, HDAC2, HLA-A, HLA-B, HLA-C, HLA-DPA1, HLA-DPB1, HLA-DQA1, HLA-DQA2, HLA-DQB1, HLA-DRA, HLA-DRB1, HLA-DRB5, HSP90AA1, HSPA1A, HSPA1B, HSPH1, ID1, ID3, IER2, IFITM2, IFNG, IFRD1, IL16, IL2RB, IL2RG, IL32, IL7R, ITGB2, JUN, JUNB, JUND, KLF6, KLRB1, KRT15, KRT18, KRT19, LAG3, LAPTM5, LCK, LDHB, LDLR, LIMD2, LSP1, LTB, MCL1, MT-CO3, MT-ND3, MT-ND6, MT1X, MT2A, MYL9, NACA, NDUFA1, NEU1, NFKBIA, NFKBID, NKG7, NME2, NPDC1, NR4A1, NR4A2, NR4A3, NUCKS1, PDK4, PERP, PIK3R1, PKM, PPP1R15A, PRF1, PSAP, PTGER4, PTMS, PTPN6, RAC2, RACK1, RASGEF1B, RBKS, RGCC, RHOB, RNF187, RORA, RPL10, RPL12, RPL13, RPL13A, RPL23, RPL26, RPL29, RPL3, RPL36A, RPL41, RPL5, RPL7, RPL7A, RPL8, RPL9, RPLP0, RPS2, RPS20, RPS26, RPS27, RPS29, RPS3, RPS3A, RPS4X, RPS5, RPS9, RSRP1, S100A1, S100A6, SCGB3A1, SELPLG, SERPING1, SERTAD1, SESN1, SGK1, SHISA5, SLC2A3, SLC38A2, SLPI, SOCS3, SPARC, SPI1, SRSF7, STMN1, TAGAP, TAGLN, TAGLN2, TM4SF1, TMSB10, TNF, TNFAIP3, TOB1, TPI1, TPM2, TSC22D3, TUBA1B, TUBB, TYROBP, UBB, UCHL1, UCP2, VIM, WAS, YPEL5, YWHAB, YWHAH, ZFP36, ZFP36L2, ZNF331, ZYX

Column: 13073_2021_885_MOESM5_ESM.xlsx-BC-P3-gene
Genes (58): ACTB, APOE, ATF3, C1QA, C1QB, C1QC, CCL3, CCL4, CD14, CD69, CD74, CHMP1B, CPVL, CREM, CST3, CXCL2, CXCL3, CXCL8, CXCR4, CYBA, FCGR1A, FCGR3A, FCN1, FOLR2, G0S2, GPR183, GRN, HLA-DMA, HLA-DPA1, HLA-DPB1, HLA-DQA1, HLA-DQB1, HLA-DRA, HLA-DRB1, HLA-DRB5, HSP90AA1, HSPA1A, HSPA1B, IL1B, LYZ, MDK, MMP19, NEU1, NFKBIA, PLTP, RGS1, RHOB, RPS2, S100A9, SELENOK, SERPINA1, SPP1, TMEM176B, TNF, TNFSF13, TXNIP, TYMP, ZNF331

Column: 13073_2021_885_MOESM5_ESM.xlsx-PC-P1-gene
Genes (237): A2M, ACKR1, ACP3, ACTA2, ACTB, ACTG1, ADIRF, ADM, AGR2, AKAP12, ANXA1, APOD, AQP1, ASS1, AZGP1, BAG3, BAIAP2, BASP1, BGN, BRD2, C11orf96, CALD1, CAV1, CCL2, CCL4, CCL5, CCNL1, CD69, CD7, CDKN2AIP, CEBPB, CEBPD, CITED2, CKS2, CLDN3, CLDN4, CLDN5, CNN2, CORO1A, COTL1, CPE, CRY1, CSRNP1, CXCL1, CXCL17, CXCL2, CXCR4, DBI, DDIT3, DEFB1, DHRS7, DNAJA1, DNAJB1, DST, DSTN, ECRG4, EDN1, EGFL7, EGR3, EID1, EIF4A3, EIF5, ERLEC1, ERRFI1, ETF1, EZR, F3, FHL2, FOSB, FOSL1, FUS, FXYD1, G0S2, GDF15, GLA, GNG11, GPM6B, GPR87, GPRC5A, GTF2B, H2AX, H2AZ1, H3-3B, HEBP2, HEXIM1, HSP90B1, HSPA1A, HSPA2, HSPA6, HSPA8, HSPB8, HSPH1, IFI27, IFITM1, IFITM2, IFITM3, IFRD1, IGFBP3, IGFBP5, IGFBP6, IGFBP7, IL7R, KLF10, KLF2, KLF4, KLF5, KLF6, KLF9, KLK2, KLK3, KLK4, KRT13, KRT15, KRT17, KRT18, KRT19, KRT5, KRT7, KRT8, LAMC2, LAPTM5, LCN2, LGALS1, LIFR, LMNA, MACROD2, MAFB, MAFF, MAP1B, MAP1LC3B, MARCKSL1, MCL1, MFGE8, MGLL, MGP, MGST3, MLF1, MMP7, MSMB, MT-ATP6, MT-ND6, MT1M, MT2A, MYADM, MYL9, MYLK, NARF, NBEAL1, NEFH, NEU1, NFKBIA, NKX3-1, NPPC, NPY, NR2F2, NR4A2, OLFM4, PHLDA1, PIGR, PLA2G2A, PLAT, PLK3, PLPP1, PLPP3, PLVAP, PMP22, PNRC1, PPP1R14A, PPP1R15A, PSCA, PTN, RAC1, RAMP1, RAMP2, RAP2B, RARRES1, RDH11, RGS1, RGS2, RGS5, RNF39, RPL26, RPL41, RPS15A, RPS19, RPS2, RPS29, S100A2, S100P, SCGB1A1, SCGB3A1, SEC11C, SFN, SLC1A5, SLPI, SNX3, SOD3, SORD, SOX15, SPARC, SPARCL1, SPRY1, SRSF2, SRSF5, SRSF7, SRSF9, STEAP4, STMN1, TACC1, TACSTD2, TAGLN, TENT5C, TGIF1, THSD4, TIMP1, TM4SF1, TM9SF3, TMPRSS2, TNFAIP3, TNFRSF12A, TNS4, TPM1, TPM2, TRIB1, TRIM29, TUBA4A, TUBB4B, VEGFA, VIM, VWF, WFDC2, YBX3, YPEL5, YWHAH, ZC3H12A, ZFAND2A, ZFP36L1

Column: 13073_2021_885_MOESM5_ESM.xlsx-M-P1-gene
Genes (658): A2M, ABT1, ACOT13, ACTB, ACTG1, ADGRE5, ADH5, ADI1, AHSA1, AIF1, AKR1B1, ALDH1A1, ALDH1A3, ANAPC11, ANKRD37, ANP32A, ANP32B, ANXA1, AP1S1, AP2S1, APOC1, APOE, AREG, ARF1, ARHGDIB, ARPC1A, ARPC5, ARRDC3, ATAT1, ATF3, ATP1A1, ATP5F1B, ATP5F1C, ATP5MC2, ATP5MC3, ATP5MF, ATP5PB, ATXN10, ATXN7L3B, AZIN1, B2M, BAALC, BACE2, BAG3, BAMBI, BBLN, BCHE, BCL2A1, BDH2, BEX3, BGN, BHLHE40, BIRC3, BPHL, BRI3, BSG, BTF3, BTG1, BTG2, BZW2, C1QBP, C1QTNF3, C1orf162, C1orf198, CACYBP, CALD1, CAV1, CBX1, CBX3, CBX5, CCDC124, CCDC167, CCL2, CCL3, CCL4, CCL5, CCN1, CCN2, CCNL1, CCT2, CCT5, CCT6A, CCT7, CD2, CD200, CD24, CD3D, CD3E, CD44, CD52, CD59, CD63, CD68, CD69, CD7, CD74, CD83, CD9, CDH6, CDK4, CEBPB, CENPF, CENPU, CENPV, CHCHD2, CHMP1B, CHORDC1, CIAO2B, CIBAR1, CLEC2B, CLIC1, CLK1, CLTA, CNN3, CNP, COL1A2, COL20A1, COPS6, CORO1A, COTL1, COX5A, COX6A1, COXFA4, COXFA4L3, CPXM1, CRABP1, CREM, CRIP1, CRYAB, CSRP1, CST7, CTNNA1, CTNNB1, CTSZ, CUTA, CXCR4, CYTIP, DAD1, DBN1, DCT, DCTPP1, DDAH2, DDIT3, DDIT4, DEDD2, DEK, DGUOK, DNAJA1, DNAJA4, DNAJB1, DNAJB4, DNAJB6, DNAJC15, DOK2, DTYMK, DUSP1, DUSP2, DUSP4, DUSP5, EDNRB, EGFL8, EGR1, EHMT2, EID1, EIF3I, EIF4A2, EIF4E, EIF4EBP1, EIF5, EIF5A, EIF6, ELF1, ELOB, EMC4, EMP2, EMP3, ENC1, ENO1, ERH, ERI3, ERRFI1, EXOSC5, EZH2, EZR, F2R, FBLN1, FCER1G, FDPS, FKBP11, FKBP7, FN1, FNBP1L, FOS, FOSB, FOSL2, FSCN1, FUNDC2, FXYD1, FXYD5, FYB1, G0S2, GADD45B, GADD45GIP1, GAPDH, GAS7, GATM, GDF15, GK, GLA, GNAI1, GNG11, GPBP1, GPCPD1, GPNMB, GPR183, GPX3, GSTP1, GTF2A2, GTF2I, H2AZ1, H3-3A, H4C3, HCST, HLA-A, HLA-B, HLA-C, HLA-DPA1, HLA-DPB1, HLA-DQA1, HLA-DQB1, HLA-DRA, HLA-DRB1, HLA-DRB5, HLA-E, HMGB1, HMGB2, HMGB3, HMGN2, HNRNPA0, HNRNPA1, HNRNPA2B1, HNRNPR, HOXB8, HOXB9, HPGD, HSBP1, HSD17B10, HSP90AA1, HSP90AB1, HSPA1A, HSPA1B, HSPA5, HSPA6, HSPA8, HSPB1, HSPD1, HSPE1, HSPH1, ICAM1, ID2, IER2, IER5, IFITM2, IFITM3, IGFBP2, IGFBP4, IGFBP7, IL32, IL7R, ILF2, ILF3, IRF1, IRF2BP2, ISG15, ISG20, ISYNA1, ITGB2, ITM2C, ITPRID2, JPT1, JUN, JUNB, JUND, KALRN, KDM5B, KDM6B, KLF2, KLF4, KLF5, KLF6, LAPTM5, LCP1, LCP2, LDHB, LDLR, LEPROTL1, LIMA1, LITAF, LSM2, LSM3, LSM4, LSM5, LSM7, LSP1, LTB, LUC7L3, LYPLA2, LYST, LYZ, MACROH2A2, MAD2L1, MAD2L2, MAGED1, MAGED2, MAGEF1, MAGOH, MAP3K8, MARCKSL1, MBNL1, MCL1, MCM7, MDFI, MDH2, MDK, MEA1, MEF2C, MEST, MEX3A, MFAP2, MGP, MGST1, MGST3, MLLT11, MMP16, MMP2, MOXD1, MPZ, MRPL15, MRPL18, MRPL36, MRPL51, MRPS18B, MRPS21, MRPS35, MT-ATP6, MT-ATP8, MT-CO1, MT-CO2, MT-CO3, MT-CYB, MT-ND1, MT-ND2, MT-ND3, MT-ND4, MT-ND4L, MT-ND5, MT-ND6, MTPN, MXD1, MYADM, MYC, MYH10, MYL12B, MYL6, MYL6B, MYLIP, MYLK, NABP1, NAMPT, NDUFA8, NDUFAB1, NDUFB10, NDUFB11, NDUFB9, NDUFS2, NDUFS3, NDUFS5, NEU1, NFKB1, NFKBIA, NFKBIZ, NGFR, NHP2, NID1, NIPSNAP1, NKG7, NME4, NOL7, NONO, NPM1, NR3C1, NR4A1, NR4A2, NR4A3, NREP, NT5C3B, NTS, NUCKS1, NUCLEOLIN, NUPR1, NUTF2, ODC1, PAK1IP1, PAPSS1, PARK7, PARP1, PCBP1, PCBP4, PCOLCE, PCSK1N, PDCD5, PDE4B, PDGFA, PDIA4, PDIA6, PDLIM4, PEBP1, PFDN2, PFN2, PGD, PHB1, PHGDH, PHLDA3, PHPT1, PIM2, PIM3, PLAUR, PLEK, PLEKHA5, PLK3, PLP2, PLS3, PMAIP1, PMEL, PNRC1, POLD2, POLR1H, POLR2E, POLR2F, POP7, POSTN, PPIA, PPIB, PPIH, PPP1R15A, PPP1R2, PPP2R1A, PRAME, PRDX1, PRDX2, PRDX4, PRDX6, PRKDC, PRMT1, PRP4K, PSMA4, PSMA5, PSMA7, PSMB1, PSMB2, PSMB3, PSMB5, PSMB6, PSMB7, PSMC2, PSMC3, PSMD12, PSMD2, PSMD4, PSMD8, PTGDS, PTMS, PTPRC, PTPRZ1, PUF60, RAB34, RAB3C, RAC1, RAC2, RALA, RAN, RANBP1, RARRES2, RBBP4, RBM8A, RBP1, RBX1, RCAN1, RCN2, REL, RELB, RGCC, RGS1, RGS2, RHOB, RHOBTB3, RHOH, RNF130, RNF19A, RNF5, RPAIN, RPL13A, RPL21, RPL22L1, RPL37, RPL37A, RPL5, RPL7L1, RPS2, RPS21, RPS27, RPS29, RPS4Y1, RPS6, RTL8C, S100A1, S100A16, S100A4, S100B, SAMSN1, SAP18, SARAF, SAT1, SCAND1, SCRG1, SDC2, SDHC, SEC13, SEC61B, SELENOW, SEMA3C, SERBP1, SERPINE2, SERPINF1, SF3B4, SINHCAF, SKP1, SLC2A3, SLC7A5, SLITRK6, SMARCA4, SMARCB1, SMARCC1, SMARCE1, SNRNP40, SNRPB, SNRPB2, SNRPC, SNRPD1, SNRPD2, SNRPD3, SNRPE, SOCS1, SOCS2, SOCS3, SOD2, SOSTDC1, SOX11, SPARC, SPI1, SPON2, SQLE, SRGN, SRI, SRP14, SRP9, SRSF7, SSB, SSBP1, SSR2, STAT3, STK17B, STK4, STMN1, STMP1, STOM, STRAP, STX11, STXBP6, SUMO1, SUMO2, TAGAP, TBCB, TCF12, TESC, TGFB1, THY1, TIMM13, TIMM17A, TIMM17B, TIMP1, TIMP2, TMEM106C, TMEM14B, TMPO, TMSB10, TMSB15A, TNFAIP3, TNFRSF1B, TPI1, TPM4, TPST1, TPT1, TRAF4, TRIM27, TSC22D1, TSC22D3, TSPYL2, TTYH1, TUBA1A, TUBA1B, TUBA4A, TUBB, TUBB2A, TUBB2B, TUBB4B, TUFM, TXN, TXNDC17, TXNIP, TYMP, TYMS, TYROBP, UBC, UBE2B, UBE2C, UBE2E3, UBE2I, UBE2T, UCHL1, UCP2, UFC1, UGCG, UQCR10, UQCRH, VCAN, VGF, VPS28, VPS72, WDR83OS, WIPF1, WSB1, WWTR1, XRCC5, XRCC6, YBX1, YPEL5, YWHAE, YWHAQ, ZC3HAV1, ZFAND2A, ZFP36, ZFP36L1, ZFP36L2, ZNF322, ZNF331, ZNF428, ZNHIT1

Column: 13073_2021_885_MOESM7_ESM.xlsx-BC-P1-gene
Caption: not unique to a specific cell type (Additional file 2: Figure S6d-f; Additional file **7**)  Additional file 7. Differentially expressed genes for each cell type across cryopreservation conditions. Differential gene expression was performed using the MAST method within Seurat v3 with the RNA assay and default parameters. Differential gene expression was performed using integrated cluster data. Data from all conditions from each matched tumour dataset were down sampled to the same number of mapped sequencing reads using CellRanger. The number of cells in each condition was randomly down sampled to match the condition with the lowest number of cells
Genes (1345): A2M, AAMDC, ABCE1, ABCF1, ABL2, ABT1, ACAP1, ACKR1, ACSL1, ACSL3, ACTA2, ACTB, ACTG1, ACTG2, ACTN4, ACTR3B, ACTR8, ADAM33, ADAMTS1, ADAMTS4, ADAMTS9, ADGRD2, ADGRE5, ADGRF5, ADGRL4, ADIRF, ADISSP, ADM, AEBP1, AFF4, AGL, AGR2, AGR3, AHNAK, AHR, AIF1L, AKAP12, AKAP13, AKAP9, ALPL, ANGPT2, ANGPTL4, ANKH, ANKRD30A, ANXA1, ANXA2, ANXA3, AP2M1, APOC1, APOD, APOE, APOLD1, APP, APRT, AQP1, AQP11, ARC, AREG, ARF1, ARF5, ARGLU1, ARHGAP15, ARHGAP29, ARHGAP5, ARHGAP9, ARHGDIA, ARHGDIB, ARHGEF2, ARHGEF25, ARHGEF3, ARID2, ARID4A, ARID5B, ARK2N, ARL15, ARL4A, ARLN, ARPC1A, ARPC5, ARPC5L, ARRDC3, ASAP1, ASH1L, ASPN, ATAD5, ATF4, ATP1B1, ATP1B3, ATP2B1, ATP5F1E, ATP5MC3, ATP5ME, ATP5MF, ATP5MG, ATP6AP2, ATP6V0D1, ATP6V0E2, ATP6V1B2, ATP6V1F, AVPR1A, AZGP1, B2M, B3GNT5, B4GALT4, BACE2, BAG2, BANF1, BATF, BCAM, BCAP31, BEST1, BGN, BHLHE40, BIRC6, BLOC1S1, BLTP1, BLVRB, BRCA2, BRD2, BST2, BTG1, BTNL9, BZW1, C12orf75, C19orf25, C1QBP, C1R, C1S, C3, C5AR1, C7, C9orf72, CACUL1, CACYBP, CALCRL, CALD1, CALM1, CALM2, CALML5, CALU, CAMK4, CAPG, CASP3, CASP6, CASQ2, CAST, CAV1, CAVIN1, CAVIN2, CBLB, CBX3, CBX4, CCAR1, CCDC3, CCDC80, CCDC91, CCL19, CCL2, CCL20, CCL21, CCL3L3, CCL4, CCL4L2, CCL5, CCL8, CCN1, CCN2, CCND1, CCND2, CCNG1, CCNH, CCNI, CCNL1, CCR7, CCS, CCT7, CD151, CD163, CD164, CD34, CD36, CD3D, CD3E, CD44, CD46, CD47, CD48, CD52, CD55, CD59, CD6, CD63, CD69, CD74, CD79A, CD79B, CD9, CD96, CD99, CDC26, CDCA5, CDH5, CDKN1A, CEBPB, CEBPD, CEMIP2, CFD, CFH, CFL1, CFP, CH25H, CHCHD1, CHCHD2, CHMP7, CHPF, CHRAC1, CIB1, CIBAR1, CITED2, CKS1B, CKS2, CLDN5, CLEC10A, CLEC14A, CLEC17A, CLEC2B, CLEC2D, CLEC7A, CLIC4, CLIC5, CLU, CNIH4, CNN1, CNN3, CNOT4, CNOT6L, CNPPD1, COA4, COG3, COIL, COL14A1, COL1A1, COL1A2, COL3A1, COL6A2, COL8A1, COMMD1, COMMD5, COPA, COPE, COPS7B, CORO1B, CORO1C, COTL1, COX14, COX17, COX5B, COX6A1, COX6C, COX7A2L, COX8A, COXFA4, COXFA4L2, CPED1, CRABP2, CRACR2B, CREM, CRIM1, CRIP2, CRISPLD2, CRTAM, CRTC3, CSDE1, CSF3, CSGALNACT2, CSRNP1, CSRP1, CST3, CST7, CTHRC1, CTLA4, CTNNB1, CTSB, CTSC, CTSL, CTSW, CUL4B, CUX1, CWC25, CX3CR1, CXADR, CXCL12, CXCL13, CXCL14, CXCL2, CXCL8, CXCR4, CYB5A, CYB5B, CYB5R3, CYBA, CYREN, CYTH1, DAD1, DAP3, DBF4, DBI, DCN, DDB1, DDHD1, DDIT3, DDIT4, DDT, DDX18, DDX21, DDX24, DDX5, DDX54, DEPDC1B, DEPP1, DHRS13, DHX36, DKK3, DLGAP5, DNA2, DNAJA2, DNAJB1, DNAJB12, DNAJB4, DNAJC15, DNM1, DNM1L, DNPEP, DNPH1, DOK2, DPM3, DPT, DSC3, DSE, DSP, DST, DSTN, DUSP1, DUSP2, DUSP4, DYNLRB1, DYNLT1, ECHDC2, EDN1, EEA1, EEF1A1, EEF2, EFEMP1, EFNA1, EGFL7, EGR1, EGR2, EHD1, EID1, EIF1, EIF1B, EIF2AK3, EIF2S2, EIF3A, EIF3D, EIF3K, EIF4G2, EIF4H, EIF5A, EIF5B, EIF6, ELF1, ELF5, ELL2, ELOC, ELP6, EMC7, EMCN, EMP1, EMP2, EMP3, ENC1, ENG, ENO1, ENTPD1, EOGT, EPAS1, EPC1, EPHX1, EPPK1, ERAP2, ERCC5, ERG, ERN1, ERRFI1, ESAM, ESYT1, ETFB, ETNK1, ETS2, EXOC6, EZR, FABP4, FABP5, FAM120B, FAM13B, FAM13C, FAM177A1, FBLN1, FBLN2, FBLN5, FBXL20, FBXO11, FCER1G, FCGR2B, FCGRT, FDCSP, FHL2, FHL5, FIBP, FIS1, FKBP2, FKBP8, FLNA, FN1, FNBP1, FNDC3A, FOS, FOSB, FOXN2, FOXP1, FPR1, FRZB, FSCN1, FTL, FUS, FXYD3, FXYD5, FYB1, FYN, FYTTD1, G0S2, G3BP2, GABARAP, GADD45B, GADD45G, GAS6, GATA3, GBP2, GCA, GDF15, GDI2, GGA1, GGPS1, GGT5, GJA1, GJA4, GJA5, GLA, GLCCI1, GMFG, GNAS, GNG2, GNLY, GOLGB1, GPATCH4, GPBP1, GPCPD1, GPN1, GPR183, GPX2, GRK5, GRN, GRSF1, GSN, GSTP1, GTF2H5, GTF3A, GUCY1A1, GUK1, GZMA, GZMK, GZMM, H1-0, H1-10, H1-3, H1-4, H2AC6, H2AX, H2AZ2, H4C3, HAPSTR1, HAUS2, HBEGF, HERPUD1, HEY1, HIF1A, HIPK3, HLA-A, HLA-B, HLA-C, HLA-DPA1, HLA-DPB1, HLA-DRA, HLA-DRB1, HLA-DRB5, HLA-E, HMG20A, HMGB1, HMGN1, HMGN4, HNRNPDL, HNRNPH1, HNRNPU, HOPX, HPS3, HSP90AA1, HSP90B1, HSPA14, HSPA1A, HSPA1B, HSPA4, HSPA5, HSPA8, HSPB1, HSPB8, HSPE1, HSPH1, ICAM1, ICAM2, ICMT, ID2, IDH3A, IER2, IER3, IER5, IFI27, IFI6, IFITM1, IFITM2, IFITM3, IFNG, IFNGR1, IFNGR2, IGF1, IGF2, IGFBP3, IGFBP4, IGFBP5, IGFBP6, IGFBP7, IKZF1, IKZF3, IL10RA, IL18BP, IL1B, IL1RN, IL2RA, IL2RB, IL2RG, IL32, IL33, IL6, IL6ST, IL7R, ILF3, IMMP2L, INHBA, INPP5D, INPP5K, INSIG1, INTS6, IPO9, IRAK3, IRF1, IRF2, ISG15, ISG20, ITGA4, ITGAV, ITGB1, ITGB2, ITGB6, ITK, ITM2A, ITM2B, ITM2C, JAG1, JAK3, JCHAIN, JTB, JUN, JUNB, JUND, KBTBD8, KCNAB1, KCNMB1, KDELR2, KDM3B, KDM5A, KDR, KHDRBS1, KIF22, KLC1, KLF10, KLF3, KLF4, KLF6, KLHL13, KLK10, KLK5, KLRD1, KPNA6, KPNB1, KRIT1, KRT14, KRT15, KRT17, KRT18, KRT19, KRT23, KRT5, KRT6B, KRT7, KRT8, KTN1, LAMA4, LAMB3, LAMP3, LAMTOR5, LAPTM4A, LARP7, LAS1L, LAT, LAT2, LBH, LCK, LCP2, LEPROT, LEPROTL1, LGALS1, LGALS2, LGALS3, LGALS3BP, LGMN, LHFPL6, LIFR, LIMA1, LIMD2, LITAF, LIX1L, LMCD1, LMNA, LMO4, LMOD1, LPCAT4, LPIN1, LPP, LRRC58, LSM4, LSM7, LSP1, LTB, LTBP1, LTBP4, LTF, LUM, LY6E, LY9, LYST, LYZ, MACF1, MAF, MAFB, MAGED2, MAN2A1, MAP1B, MAP1LC3A, MAP1LC3B, MAP3K8, MAP4K1, MAPK13, MAT2A, MBD2, MBNL2, MCL1, MCM3AP, MCTP1, MCUR1, MDH2, MDK, MDN1, MECP2, MED30, MEF2A, METAP2, METTL16, MFAP4, MFGE8, MGLL, MGP, MIEN1, MIS12, MLF2, MLLT10, MLX, MMAB, MMP19, MMP7, MOB1A, MORN2, MPC2, MRFAP1, MRPL27, MRPL49, MRPS21, MRPS33, MRPS6, MS4A7, MSL3, MT-ATP6, MT-ATP8, MT-CO1, MT-CO3, MT-CYB, MT-ND1, MT-ND2, MT-ND3, MT-ND4, MT-ND4L, MT-ND5, MT-ND6, MT1A, MT1E, MT1G, MT1M, MT1X, MT2A, MTHFD2, MTSS1, MUCL1, MYADM, MYC, MYCL, MYCT1, MYH11, MYH9, MYL12B, MYL6, MYL9, MYLK, MZB1, NAMPT, NAPA, NASP, NBPF10, NCOA6, NCOR2, NDUFA3, NDUFB6, NDUFB7, NDUFC1, NDUFS5, NECTIN2, NET1, NEU1, NEXN, NFE2L2, NFIA, NFIB, NFKBIA, NFKBIZ, NHERF2, NHP2, NHSL3, NIBAN1, NIBAN3, NKG7, NLRP3, NNMT, NOC2L, NOP16, NOP53, NOTCH4, NPC2, NPDC1, NR2F2, NR4A1, NR4A3, NRAS, NSA2, NTRK2, NUCKS1, NUCLEOLIN, NUDT4, NUMA1, NXF1, OAT, ODC1, OGA, OGFRL1, OGT, OLR1, ORC6, ORMDL1, OSBPL10, OST4, P2RY13, PA2G4, PABPC1, PABPN1, PAFAH1B3, PALLD, PARVB, PCBP1, PCGF6, PCMTD1, PCNP, PCOLCE, PCSK5, PCSK7, PDE4B, PDGFA, PDIA5, PDK4, PDLIM1, PDPN, PEA15, PECAM1, PELI1, PELO, PEPD, PERP, PEX16, PFKFB3, PGAM1, PGK1, PGLS, PHF20, PHLDA1, PHYKPL, PIGP, PIGX, PIK3C2A, PIK3R1, PIM2, PIM3, PIN1, PIP, PITPNB, PKIG, PKM, PKMYT1, PLAAT4, PLAC9, PLAUR, PLD3, PLIN2, PLK2, PLK4, PLLP, PLN, PLPP1, PLS3, PLVAP, PMAIP1, PNRC1, PODXL, POLB, POLD2, POLR1H, POLR2L, POMP, POP7, POU2F2, PPFIBP1, PPIC, PPIF, PPIG, PPIH, PPIL1, PPP1R12B, PPP1R14A, PPP1R15A, PPP1R16B, PPP1R3C, PRDM1, PRDX1, PRDX2, PRELID3B, PRF1, PRKAR1A, PRKAR1B, PRKCH, PRMT1, PROCR, PRPF38A, PRPF39, PRPF4, PRRC2C, PRSS23, PSAP, PSMA5, PSMA6, PSMA7, PSMB3, PSMB5, PSMB9, PSMC2, PSMC5, PSMD1, PSMD7, PSMD8, PSME1, PSME2, PSMF1, PTBP3, PTGER4, PTMA, PTMS, PTN, PTOV1, PTP4A1, PTPN2, PTPRB, PTPRC, PTPRM, PWP1, RAB13, RAB1A, RAB1B, RAB2A, RAB9A, RAC1, RACK1, RAD50, RAMP2, RAMP3, RANBP1, RANBP2, RARRES1, RASD1, RASSF3, RBKS, RBM17, RBM28, RBM3, RBM8A, RBMX, RBPJ, RBPMS2, RCAN1, RCAN2, RCE1, RCSD1, REXO2, RGCC, RGS10, RGS16, RGS19, RGS2, RGS5, RHOB, RHOG, RHOH, RIMOC1, RIPOR1, RNASE1, RNASEH2B, RND3, RNF11, RNF125, RNF13, RNF130, RNF138, RNF144B, RNF19A, RNF41, ROCK1, ROGDI, RPL13A, RPL19, RPL26, RPL35, RPL37, RPL37A, RPL4, RPL41, RPL5, RPL7A, RPL7L1, RPLP0, RPLP1, RPN2, RPP38, RPS13, RPS15A, RPS18, RPS19, RPS2, RPS29, RPSA, RRN3, RSF1, RSRP1, RTCB, RTF1, RTN4, RUFY1, RUFY3, S100A10, S100A11, S100A16, S100A2, S100A4, S100A6, S100A9, S1PR1, SAA1, SAMSN1, SAT1, SBSPON, SC5D, SCAMP2, SCGB1D2, SCGB2A2, SCP2, SDCBP, SDHB, SDHC, SDS, SEC11A, SEC11C, SEC31A, SEC62, SEL1L, SELE, SELENOM, SELENOP, SELENOS, SELENOW, SELP, SEMA3C, SEMA3G, SERBP1, SERF2, SERP1, SERPINA1, SERPINB1, SERPINB9, SERPINE1, SERPINE2, SERPINF1, SERPING1, SERPINH1, SERTAD1, SESN1, SET, SETDB2, SF1, SF3B2, SF3B6, SFRP1, SFRP2, SFRP4, SGCB, SGK1, SH2D1A, SH2D2A, SH3BGRL, SH3KBP1, SH3YL1, SHISAL2A, SIAH2, SIKE1, SIRT2, SIT1, SKI, SKIL, SKP1, SKP2, SLC19A2, SLC1A3, SLC1A5, SLC20A1, SLC25A13, SLC25A24, SLC25A37, SLC25A4, SLC2A11, SLC2A3, SLC35H1, SLC37A1, SLC38A1, SLC38A2, SLC3A2, SLC48A1, SLC5A3, SLC7A5, SMAD1, SMARCC1, SMCHD1, SMIM7, SMOC2, SMU1, SNAPC1, SNAPIN, SNCG, SNRPA1, SNRPD1, SNRPG, SNRPN, SNU13, SNX9, SOCS1, SOCS3, SOD2, SOD3, SON, SORBS1, SORBS2, SORT1, SOX4, SPAG7, SPARC, SPARCL1, SPCS2, SPCS3, SPEG, SPG7, SPINK2, SPP1, SPRY1, SPTBN1, SQSTM1, SRFBP1, SRGN, SRP14, SRP9, SRPK1, SRRM1, SRSF10, SRSF2, SRSF5, SRSF7, SSB, SSH2, SSR3, SSR4, SSTR2, STAC2, STARD7, STAT1, STAT2, STAT3, STAT4, STC2, STEAP4, STK4, STMN1, STMN3, STMND1, STOM, STOML2, STT3A, STX4, SUB1, SUCLG1, SUGT1, SULF1, SUMO2, SUMO3, SUN1, SWI5, SYNM, SYPL1, SYS1, SYT11, SYTL3, SYVN1, TACSTD2, TAF3, TAF4B, TAGAP, TAGLN, TAGLN2, TANK, TASOR, TBX3, TCEAL4, TCEANC2, TCF25, TCF4, TCIM, TCL1A, TDG, TECR, TERF2IP, TEX264, TFF1, TFF3, TFPI, TFRC, TGFBR2, THBD, THEM4, THUMPD3, THY1, TIMM23, TIMMDC1, TIMP1, TIMP3, TIPARP, TLE3, TM2D3, TM4SF1, TM9SF2, TMEM100, TMEM106B, TMEM123, TMEM126B, TMEM176A, TMEM176B, TMEM230, TMEM256, TMEM258, TMEM38B, TMEM47, TMEM70, TMSB10, TMSB4X, TMX2, TNF, TNFAIP2, TNFAIP3, TNFRSF10B, TNFRSF12A, TNFRSF17, TNFRSF4, TNFSF10, TNPO3, TNS1, TNS4, TNXB, TOMM20, TOMM5, TOP1, TP53AIP1, TP63, TPBG, TPM1, TPM2, TPM3, TPT1, TRAF3IP3, TRAM1, TREM2, TRIM56, TRIR, TSC22D1, TSC22D3, TSPAN2, TSPAN5, TSPYL1, TTC14, TTC31, TTC39C, TTLL7, TUBA1A, TUBA1B, TUBA4A, TUBB2A, TUFM, TVP23B, TXNIP, TXNL4A, TYMP, UBA5, UBC, UBE2D2, UBE2D3, UBE2S, UBE3A, UBFD1, UBR2, UCHL1, UGCG, UNC119, UPF2, UQCR10, UQCRFS1, UQCRQ, USP1, USP16, USP22, USP53, UVRAG, UXT, VCAM1, VEGFD, VIM, VMO1, VMP1, VOPP1, VPS37B, VTA1, VTI1B, WAC, WARS1, WDR83OS, WFDC2, WIPF1, WTIP, WWTR1, XBP1, XCL1, XRCC6, YBX1, YBX3, YIPF4, YPEL5, YWHAB, YWHAE, YWHAZ, ZBTB1, ZC3H15, ZC3HAV1, ZCCHC10, ZFAND2A, ZFAND5, ZFP36, ZFP36L1, ZFP36L2, ZG16B, ZNF24, ZNF281, ZNF331, ZNF384, ZNF385D, ZNF395, ZNF593, ZNF706, ZNF770, ZSCAN18, ZYX

Column: 13073_2021_885_MOESM7_ESM.xlsx-BC-P3-gene
Genes (575): ABCF3, ABI3, ACTA2, ACTB, ACTG1, ACTG2, ACTR1A, ADCY4, ADM, AGPS, AHCTF1, AIFM1, AKR1A1, ANP32B, ANXA1, ANXA2, ANXA6, APOE, APP, AREG, ARF3, ARF4, ARHGAP45, ARHGEF1, ARHGEF12, ARHGEF3, ARIH1, ARL2BP, ARL4A, ARL4C, ARL8B, ARMC6, ARPC1B, ARPC2, ARPC3, ASPH, ATF3, ATP1B3, ATP5F1B, ATP5IF1, AURKAIP1, B2M, B4GALT1, BACC1, BACH1, BAG3, BAX, BAZ1A, BCAS2, BCL2A1, BGN, BHLHE40, BID, BMP1, BSG, BTF3L4, BTG1, BTG2, C11orf96, C1QA, C1QB, C1QC, C1QTNF6, C3, CALD1, CALM2, CALR, CAPG, CAPZA2, CARHSP1, CBR1, CCDC80, CCL2, CCL3, CCL4, CCL4L2, CCN1, CCN2, CCNL1, CCNL2, CCPG1, CCT2, CD14, CD151, CD52, CD63, CD69, CD74, CD81, CD83, CD93, CDC26, CDKN1A, CEP57, CGGBP1, CHD4, CHMP1B, CHRAC1, CIDEB, CISH, CITED2, CKAP4, CKS1B, CKS2, CLEC11A, CLEC2B, CLTB, CNBP, CNOT2, COL18A1, COL5A3, COL6A2, COL6A3, CORO1A, COTL1, COX16, COX4I2, COX7C, CPEB4, CPVL, CRABP1, CREB3L1, CREM, CTNNBL1, CTSA, CTSD, CTSH, CTSZ, CXCL14, CXCL2, CXCL3, CXCL8, CXCR4, CYBA, CYCS, CYTH3, CYTL1, DAD1, DCAF12, DDIT4, DDOST, DHX15, DNAJA1, DNAJB1, DNAJC4, DNPEP, DOCK6, DPYSL3, DUSP1, DUSP2, DUSP4, DUSP5, E2F4, ECE1, ECM1, EGFL7, EGLN3, EGR1, EIF4A2, EMILIN1, ENO1, EPB41L1, EPB41L3, EREG, ERH, ERLEC1, ETS1, EWSR1, EXT2, FABP5, FAM107A, FAM111A, FAM162A, FAM32A, FAM3C, FASLG, FCGR1A, FCN1, FKBP2, FLNA, FLOT1, FOLR2, FOS, FOSB, FOSL2, FRA10AC1, FTL, FUCA1, FUCA2, FUS, G0S2, G6PD, GADD45A, GADD45B, GADD45G, GAS6, GDI2, GEM, GNA15, GNAI2, GNAS, GNG7, GPR183, GPX3, GPX4, GRK5, GRN, GSN, GSTK1, GZMB, H1-4, H4C3, HBEGF, HEY1, HEYL, HIF1A, HIGD1A, HLA-B, HLA-DMA, HLA-DPA1, HLA-DPB1, HLA-DQB1, HLA-DRA, HLA-DRB1, HLA-DRB5, HLX, HM13, HMOX2, HNRNPDL, HNRNPF, HNRNPK, HNRNPUL1, HSD17B11, HSF1, HSP90AA1, HSP90AB1, HSPA1A, HSPA1B, HSPA6, HSPA8, HSPD1, HSPG2, HSPH1, HTRA1, HYI, ICAM1, ID1, ID2, IER2, IER3, IFI16, IFI27, IFI44L, IFI6, IFIH1, IFNG, IFT52, IGF2, IGFBP4, IGFBP5, IGFBP6, IGFBP7, IL10, IL10RA, IL13RA2, IL1B, IL32, ILK, ING1, ING4, IRF1, ISG15, ITGB1, ITGB2, ITM2B, ITSN2, JAG2, JKAMP, JUN, JUNB, JUND, KDM4C, KDM6B, KLF2, KLF3, KLF4, KLF6, LAGE3, LAMB1, LAMP1, LAPTM4A, LDHB, LEPROTL1, LGALS3, LGALS3BP, LIMS1, LMNA, LSM14A, LTAP1, LUM, LY96, LYZ, M6PR, MACROH2A1, MAF1, MAFF, MAN1A1, MAPK3, MARCKSL1, MCL1, MECOM, METRNL, MFAP4, MFGE8, MGST2, MIDN, MLF2, MMP11, MMP14, MMP19, MMP9, MPDU1, MRPL41, MRPS15, MRPS6, MS4A4A, MS4A6A, MS4A7, MSL3, MT-ATP6, MT-ATP8, MT-CO1, MT-CO2, MT-CO3, MT-CYB, MT-ND1, MT-ND2, MT-ND3, MT-ND4, MT-ND4L, MT-ND5, MT2A, MTLN, MTUS1, MYL9, MYLK, MYO1E, NAB2, NAGLU, NAMPT, NAP1L5, NCOA3, NDUFAF4, NDUFB7, NEDD8, NEFL, NEU1, NFKBIA, NFKBIE, NFKBIZ, NHERF2, NME2, NOTCH3, NPM1, NQO1, NQO2, NR4A1, NR4A2, NR4A3, NSRP1, NTPCR, NUCB1, NUDT3, NUDT4, NXF1, OLFML2A, OLFML3, OR51E1, OSM, OTUB1, PALLD, PCBP2, PCOLCE, PDCD10, PDCD6, PDE4B, PDF, PDIA3, PDIA6, PECAM1, PFN1, PGD, PGK1, PHPT1, PLAUR, PLD3, PLTP, PMAIP1, PMP22, PNRC1, POSTN, PPIB, PPIC, PPM1H, PPP1R15A, PRDX1, PRDX2, PSAP, PSMB2, PTOV1, PTP4A2, RAB11A, RAB23, RAB8A, RAC1, RACK1, RAD23A, RAD23B, RAMP2, RANBP2, RAP1A, RARRES1, RASD1, RB1, RBKS, RBMS2, RCAN3, REEP5, REL, REPIN1, REST, RFTN2, RGL2, RGS1, RGS2, RGS5, RHOB, RNASE1, RND3, RNF14, RNF181, RPF1, RPL13A, RPL19, RPL26, RPL28, RPL7A, RPN2, RPS10, RPS15A, RPS2, S100A11, S100A16, SAMSN1, SARAF, SAT1, SEC23B, SEC62, SELENOK, SELENOP, SERPINA1, SERPINH1, SERTAD1, SF3B4, SH2D3C, SKP1, SLA2, SLC20A1, SLC25A33, SLC25A5, SLC2A3, SLC38A2, SLC66A3, SMCO4, SMG1, SMIM26, SMIM3, SMOC2, SMS, SNRPD3, SNX17, SOCS3, SOD3, SOX18, SPARC, SPON2, SPP1, SQSTM1, SRGN, SSRP1, STK17A, STK4, STMN1, STX10, STX12, TAGLN, TAGLN2, TARS1, TAX1BP1, TBC1D9B, TCEAL4, TES, TFPI, TFRC, TGM2, THBD, THBS1, TIA1, TIMP1, TLN1, TMCO1, TMED9, TMEM119, TMEM138, TMEM176B, TMEM39A, TMX4, TNF, TNFAIP3, TNFAIP6, TNFRSF10D, TNFSF13, TNPO3, TOGARAM1, TOP2A, TP53INP1, TPI1, TRA2B, TREM2, TRIB1, TRIR, TSC22D3, TSPAN4, TSPYL2, TTC9C, TUBB, TUBB2A, TUBB2B, TUBB4B, TUBB6, TWF2, TXNIP, TYMP, TYROBP, U2SURP, UACA, UAP1, UBB, UBC, UBE4B, UBN1, UBTF, UGGT1, UHMK1, VAMP5, VARS1, VASN, VDR, VEGFA, VIM, VIRMA, VPS28, VPS35, VSIG4, WASF2, WNK1, YIPF3, YWHAH, ZFP36, ZFP36L2, ZNF331, ZNF428, ZNF503, ZNF703, ZNRD2
